Paper: PMC6072113 (part 1 of 2)
Source: Rummagene, which extracts columns of genes from supplementary tables. Genes are given as human symbols even where the study used another organism, and not in the table's order.

Column: pcbi.1006318.s001.xlsx-BRCA_ceRNA_interactions-ceRNA1
Caption: in each cancer type. Details of the selected miRNA-RNA interactions could be found in **S1 File**  Identified miRNA-RNA interactions and ceRNA interactions in each cancer.(XLSX)  Click here for additional data file
Genes (1094): AAGAB ABAT ABCD3 ABCF1 ABL2 ACER2 ACSL4 ACTR3 ACVR1 ACVR1B ACVRL1 ADAM12 ADAM15 ADAM19 ADAMTS1 ADAMTS14 ADAMTS3 ADAT2 ADCY6 ADCY7 ADCY9 ADH5 ADNP ADRB2 AFF1 AFF3 AFTPH AGGF1 AHNAK AIFM1 AKAP11 AKAP12 AKAP19 AKT1S1 ALAD ALDH1A1 ALDH1A3 ALKBH1 ANGPTL2 ANK2 ANKIB1 ANKRD12 ANKRD52 ANKS1A ANLN ANP32B ANP32E ANXA1 AP1G2 AP2M1 AP3B1 APC APH1B APPL2 ARF1 ARFGEF1 ARHGAP1 ARHGAP21 ARHGAP6 ARHGDIA ARHGDIB ARHGEF4 ARID4A ARIH2 ARL1 ARL4C ARL6IP5 ARMC1 ARPC5 ARSB ASAP1 ASCC3 ASPN ATAD2B ATAD5 ATF7 ATG2B ATG4D ATL2 ATP11B ATP11C ATP2C1 ATP5F1C ATP5MC2 ATP5MC3 ATP5MJ ATP6V1C1 ATP6V1D ATP6V1F ATP7B ATRX AUH AURKB AXIN1 AXL AZIN1 B3GNT5 BACE1 BACH1 BACH2 BBC3 BBX BCL2L12 BDP1 BHLHE40 BLM BLTP3A BMPR2 BRIX1 BSG BTF3L4 BTG2 BTLA BTRC C18orf32 C19orf53 C1QTNF6 C3orf52 CA12 CABLES2 CACNA1D CACNA2D2 CALU CAMK4 CAND1 CANT1 CAPN7 CASD1 CASP10 CAV1 CAV2 CBFA2T3 CBFB CBX3 CCDC138 CCDC80 CCDC82 CCDC9 CCN4 CCN5 CCNB1 CCND1 CCND2 CCNDBP1 CCNE1 CCNF CD276 CD300LF CD46 CD80 CD86 CDC25A CDC25B CDC34 CDCA4 CDCA8 CDH11 CDH2 CDK12 CDK2AP1 CELSR1 CENPA CENPO CEP350 CEP55 CERCAM CFL1 CFLAR CGRRF1 CHAC2 CHD9 CHEK1 CHFR CHRAC1 CHST11 CHST15 CHST3 CHSY3 CHURC1 CIRBP CIT CKAP5 CKS2 CLASP2 CLCN5 CLN6 CMAS CMBL CNIH3 CNN1 COIL COL15A1 COL3A1 COL4A1 COL6A3 COL8A1 COMMD10 COPS8 COPZ1 CORO1C CORO2B COTL1 COX17 CPEB3 CPLX1 CPNE2 CPNE8 CRB3 CREBL2 CRTAP CRY2 CRYBG3 CSGALNACT1 CSNK1G1 CSNK2A2 CTSB CTTNBP2 CTTNBP2NL CUL2 CYBRD1 CYGB CYP1B1 CYP20A1 CYP26B1 CYP7B1 CYTH3 CYYR1 DAAM1 DAB2 DACT1 DAPK1 DAPP1 DAZAP1 DCAF13 DCAF15 DCBLD1 DCLRE1B DCLRE1C DCTN5 DCUN1D1 DDX17 DELE1 DENND2B DENND4B DEPDC1 DHTKD1 DHX34 DIAPH2 DIPK2A DIXDC1 DKC1 DMD DMXL1 DNAJB11 DNAJB2 DNAJC2 DNMT1 DNMT3A DNMT3B DOCK4 DOK3 DOT1L DPY30 DPYD DPYSL3 DSCC1 DSE DST DUSP7 DYNC1LI2 DYNLT1 DYRK2 DZIP1 E2F1 E2F2 E2F3 E2F5 E2F7 EBF1 EBF3 EDC3 EDEM3 EEA1 EEIG1 EGFLAM EGFR EGR1 EGR2 EHMT2 EIF2S2 EIF4G2 EIF5A2 ELF2 ELK3 ELMOD2 EMP1 EN1 ENAH ENPP1 ENPP2 ENTREP3 EPB41L2 EPC2 EPCAM ERBB3 ERG ETS1 ETV6 EZH2 F11R F2R FAF2 FAM120A FAM135A FAM13B FAM174A FAM20B FAM78A FAM89A FBLN1 FBLN5 FBXL17 FBXL19 FBXL3 FBXL5 FCHO2 FCRLA FEM1B FERMT1 FERMT2 FERRY3 FGF1 FGF7 FGL2 FHIP2A FIRRM FMNL2 FN1 FNBP4 FNDC3A FNDC4 FNTB FOXA1 FOXN2 FOXN3 FOXO1 FOXRED1 FRMD6 FSTL1 FUT4 FUT8 FYCO1 FYN FZD4 FZD7 GABPB2 GADD45B GALNT10 GALNT4 GALNT7 GAS1 GCC2 GEMIN7 GIPC1 GLI2 GMIP GNAI3 GNPTG GOLGA5 GOLPH3L GOLT1B GPD1L GPM6B GPSM2 GPX8 GRAMD2B GSK3A GSN GSS GTF3C2 GTPBP4 GXYLT2 H2AZ1 HABP4 HAUS8 HCFC2 HEATR5B HECA HECTD1 HEG1 HELLS HERC3 HGF HIPK3 HLA-E HMGA1 HMGB2 HNRNPA2B1 HNRNPAB HNRNPC HNRNPL HOOK1 HOXA1 HPDL HPRT1 HROB HS3ST3A1 HSD17B11 HSPE1 HTATIP2 HUWE1 HYCC1 ICA1 ID4 IFRD1 IGF1 IGF1R IGF2BP2 IL15RA IL21R IL7 ILDR1 ILF2 ILF3 IMPA2 INO80 INTU IPO7 IPO9 IREB2 IRF1 IRS1 ISM1 ITGA11 ITGA5 ITGB1 ITM2A ITPR1 ITPRIPL2 JAK1 JCAD JMJD1C JMJD8 JPT1 JUNB KANK2 KAT2B KCNH1 KCNJ2 KCNJ3 KCTD12 KCTD3 KDM1B KDM2B KDM4B KHDC4 KHSRP KIAA0040 KIAA0232 KIAA0319L KIF11 KIF14 KIF17 KIF18B KIF1B KIF26B KIRREL1 KIT KL KLF2 KLF4 KLHL29 KLHL6 KPNA2 KPNA4 KRT18 LAMA1 LAMP3 LAPTM4B LATS2 LCMT2 LCP1 LDHB LEPROT LHFPL2 LHFPL6 LIMA1 LIMD2 LIMK1 LIN9 LIX1L LMX1B LNX2 LOXL1 LOXL2 LOXL4 LPIN1 LRATD2 LRBA LRCH1 LRCH2 LRIG1 LRIG3 LRP1 LRP8 LRPPRC LRRC15 LRRFIP1 LRTOMT LTAP1 LTB LTBP2 LY75 LYPLA2 MACIR MAF MAGOHB MAMDC2 MAP3K3 MAPK9 MAPRE2 MAPT MARCHF1 MARCKSL1 MARVELD2 MASTL MATN3 MBNL1 MBNL3 MCC MCCC2 MCM3 MCTP2 MDN1 ME2 MECOM MECP2 MELK MEMO1 MEX3A MEX3C MFAP2 MFAP3L MFAP5 MGA MICAL2 MICAL3 MICALL1 MIPOL1 MLLT10 MLXIP MMD MOGS MORC2 MPV17 MRAS MRFAP1L1 MRPL24 MRPL38 MRPL9 MS4A1 MSH2 MSI2 MSL1 MTBP MTDH MTHFD1L MTUS1 MXD3 MYBL1 MYC MYD88 MYO1F MYO9A MYO9B MYOF NAA15 NCAPD2 NCAPD3 NCK1 NCLN NCOA7 NDN NDUFA2 NDUFB1 NDUFC1 NECAB3 NEDD4 NEK9 NFAM1 NFIA NFIB NFIL3 NFS1 NHLRC3 NKRF NKTR NMI NMT2 NOMO1 NOP2 NOP56 NPHP3 NPL NPNT NR2C2 NR2C2AP NRBF2 NSUN2 NSUN5 NTN4 NUAK1 NUDT5 NUMB NUP155 NUP205 OAS2 OTUD3 OTUD6B OTUD7B P2RX4 PACC1 PAF1 PAFAH2 PAG1 PAK2 PAK4 PALLD PALM2AKAP2 PALMD PAN2 PAPLN PAQR3 PARD6B PATL1 PCNA PCOLCE2 PCSK5 PCSK9 PDCD11 PDCD5 PDE1B PDE3B PDE7B PDGFD PDIA6 PDIK1L PDK4 PDZD11 PEDS1 PELI2 PER2 PEX13 PEX19 PEX3 PFN1 PGM3 PHACTR2 PHAF1 PHF1 PHF20L1 PHLDA1 PHLDA3 PHLDB1 PHRF1 PID1 PIK3CA PIK3IP1 PIKFYVE PIN1 PJA2 PKD2 PLAGL1 PLAGL2 PLCL2 PLD1 PLEKHF2 PLEKHO1 PLS3 PLSCR4 PLXNC1 PM20D2 PMEPA1 PMM2 PMP22 PNP POGLUT2 POLQ POLR1A POLR2D POLR3D POP1 POU2F2 PPFIBP1 PPIL1 PPM1F PPP1CB PPP1R12B PPP1R12C PPP2CA PPP2CB PPP4C PPTC7 PRDM1 PRDM2 PRICKLE1 PRKCA PRLR PRORP PRPF3 PRR11 PRR15 PRRG1 PRRT3 PRTG PSEN1 PSKH1 PSMB2 PSMB5 PSMD7 PSRC1 PTBP1 PTCHD1 PTDSS1 PTEN PTGER4 PTK7 PTMA PTPN14 PTPRD PTPRG PTPRM PTTG1 PTX3 PXDN QDPR QKI QNG1 QTMAN R3HDM1 RAB11A RAB23 RAB26 RAB31 RAB40C RAB6B RAB8B RAD54L2 RALGPS2 RALY RANBP9 RAP2B RASAL2 RASGRF2 RBIS RBM17 RBM38 RBM43 RBM47 RBM5 RBMS1 RBMS2 RBMS3 RCC2 RCCD1 RECK REEP1 RETREG2 RETREG3 REXO1 RFWD3 RGL1 RGMA RGS2 RHOC RHOG RICTOR RIMS3 RMC1 RNASE4 RNF10 RNF103 RNF114 RNF145 RNF19B RNF208 RNF7 RNF8 RNPS1 ROCK2 ROR1 RPIA RPL14 RPS27A RPS6KA2 RPS6KA3 RPUSD3 RRAGD RRM1 RRM2 RRM2B RRP1B RSPO3 RTKN RTKN2 RTL8A RUFY2 RUMY2 RUNDC1 RUNX1T1 RUSC2 RUVBL2 S1PR1 S1PR2 SACK1D SACS SAE1 SALL4 SAMD8 SAR1B SASS6 SATB1 SCCPDH SCYL2 SCYL3 SEC16A SEC16B SEC22C SEC23IP SEC24B SECISBP2L SEH1L SEMA3F SEPHS1 SEPTIN6 SEPTIN8 SERPINE1 SERPINH1 SERTAD3 SET SFPQ SFT2D2 SGK1 SGTB SH2B3 SH2D2A SH3D19 SH3GL1 SH3KBP1 SHPRH SIRT1 SIT1 SKA1 SKIL SLAMF7 SLBP SLC16A6 SLC19A2 SLC1A3 SLC1A4 SLC22A5 SLC24A2 SLC25A33 SLC2A12 SLC30A1 SLC30A4 SLC35A3 SLC35B4 SLC36A1 SLC39A6 SLC39A9 SLC43A3 SLC5A6 SLC7A2 SLC7A8 SLC9A6 SLFN11 SMAD5 SMARCA5 SMC1A SMC2 SMC6 SMURF2 SNAPIN SNRK SNRPA1 SNRPC SNX4 SOD2 SORL1 SOX11 SOX4 SP1 SPATS2L SPEN SPINDOC SPOCK1 SPOCK2 SPOPL SPRY1 SPRY2 SPTBN4 SPTLC2 SPTY2D1 SRD5A1 SRPK1 ST6GAL2 ST8SIA4 STARD13 STK4 STMN1 STOX2 STX6 SUV39H1 SUV39H2 SUZ12 SVEP1 SYDE1 SYNE1 SYNJ2BP SYNPO2 SYT9 TAF2 TAF5L TAF9 TAGLN2 TAL1 TAOK2 TAP2 TBC1D10C TBC1D17 TBC1D7 TBC1D9 TBX15 TBX6 TCF3 TCF4 TDG TEDC2 TENT2 TET2 TET3 TFRC TGFB1I1 TGFBI TGFBR2 TGOLN2 THBS2 THOC2 THSD7A TIGD5 TIMCC TIMM17B TIMM8A TIMP2 TIMP3 TIPRL TLE3 TLE4 TLL1 TLN1 TMBIM6 TMC5 TMCC1 TMCO1 TMED2 TMEFF1 TMEM127 TMEM140 TMEM141 TMEM25 TMEM65 TMEM68 TMEM87B TMEM9B TMPO TNFAIP8 TNFRSF1B TNFSF12 TNS1 TOMM5 TOMM6 TOP1 TOPBP1 TOR2A TP53BP2 TP53INP1 TPBG TPCN1 TPM2 TPRG1 TPST1 TRABD TRAM1 TRDMT1 TRIM2 TRIM22 TRIM23 TRIM3 TRIM4 TRIM41 TRIM65 TRIM66 TRMT6 TRUB1 TSC1 TSEN15 TSHZ2 TSHZ3 TSLIG3A TSPAN15 TSPAN33 TTC13 TTL TUBB TUSC2 TUT4 UBE2E3 UBE2O UBE2V1 UBE4B UBFD1 UBQLN4 UCK2 UEVLD UGP2 UNC5B UPF3B URB2 USP19 USP21 USP30 USP37 USP53 VASH2 VAV3 VCAN VCL VEZT VGLL3 VIM VLDLR VPS13C VPS25 VSNL1 VTA1 WARS1 WDR12 WDR4 WDR77 WFS1 WWP1 WWTR1 XBP1 XPO1 XPOT XRN1 YDJC YIPF1 YPEL4 ZBTB38 ZBTB4 ZBTB41 ZBTB7A ZC3H12C ZCCHC24 ZCCHC4 ZEB1 ZEB2 ZFHX4 ZFP36L2 ZFP64 ZFPM2 ZFYVE21 ZNF207 ZNF25 ZNF281 ZNF341 ZNF367 ZNF397 ZNF446 ZNF462 ZNF468 ZNF513 ZNF521 ZNF587 ZNF629 ZNF644 ZNF664 ZNF695 ZNF703 ZNF710 ZNF747 ZSWIM4

Column: pcbi.1006318.s001.xlsx-BRCA_ceRNA_interactions-ceRNA2
Genes (1062): AAMP ABAT ABCF1 ABLIM3 ACER2 ACSL4 ACTR3 ACVR1 ACVR1B ACVRL1 ADAM12 ADAM19 ADAMTS14 ADAMTS3 ADAMTS7 ADAMTS9 ADAT2 ADCY7 AFF1 AFF3 AFTPH AGGF1 AHNAK AKAP11 AKAP12 AKAP19 ALDH1A1 AMOTL1 ANK2 ANKRD29 ANKRD39 ANLN ANP32B ANP32E ANXA1 AP1S1 AP2M1 AP2S1 APBB3 APC ARFGEF1 ARHGAP21 ARHGAP6 ARHGEF4 ARID4A ARL1 ARL3 ARL4C ARPC2 ARPC4 ARSB ASCC3 ASPN ATAD5 ATG2B ATL2 ATP11B ATP11C ATP1A2 ATP2A2 ATP2C1 ATP5F1C ATP5MC2 ATP6V0D1 ATP6V1D ATP6V1F ATP6V1H ATP7B ATP8B1 AURKB AXIN1 AXL B3GNT5 B4GALT3 BBC3 BBX BCLAF1 BDP1 BEND3 BHLHE40 BID BLM BLZF1 BMPR2 BNIP3L BRIX1 BUD13 BYSL BZW1 C17orf75 C19orf47 C19orf53 C1QTNF6 C1orf56 C4orf46 C6orf120 C6orf136 C8orf76 CA12 CABLES2 CACNA1D CACNA1G CACNA2D2 CAMK4 CAND1 CARD10 CASP10 CASP2 CASZ1 CAV1 CAV2 CBX7 CCDC137 CCDC138 CCDC77 CCDC80 CCDC82 CCDC9 CCN4 CCND2 CCNE1 CCNF CCNQ CCS CCT2 CD276 CD300LF CD46 CD48 CDC25A CDC25B CDCA4 CDCA8 CDH11 CDH2 CDK2 CDK2AP1 CDK8 CDKN3 CDO1 CDS1 CELSR1 CENPA CENPH CENPO CEP350 CEP55 CERCAM CFLAR CHAC2 CHCHD1 CHCHD3 CHD2 CHD9 CHMP2A CHRAC1 CHST11 CHST15 CHST2 CHST3 CHST7 CHSY3 CHURC1 CIRBP CISH CIT CKS2 CLASP1 CLEC7A CLIC4 CLK2 CLSPN CMBL CMTM7 CMYA5 CNIH2 CNIH3 CNN1 CNOT3 CNRIP1 COL3A1 COL6A3 COL8A1 COMMD10 COP1 COPZ1 CORO1C CORO2B COTL1 CPEB3 CPLX1 CPNE2 CPNE8 CPSF2 CPSF3 CRAT CRB3 CREB1 CREBL2 CRY2 CRYBG3 CSF1 CSGALNACT1 CSNK2A2 CTNNBL1 CTTNBP2 CTTNBP2NL CUL2 CUL5 CYBRD1 CYGB CYP1B1 CYP7B1 CYTH2 CYTH3 CYYR1 DAB2 DACH1 DACT1 DAPP1 DAZAP1 DCAF13 DCLRE1B DCP1A DCUN1D1 DDOST DDX17 DDX3X DDX52 DDX54 DELE1 DEPDC1 DEPP1 DGKQ DGUOK DHCR24 DHTKD1 DHX15 DHX29 DHX34 DHX58 DIPK2A DIXDC1 DKC1 DLGAP4 DMD DMXL1 DNA2 DNAH14 DNAJA3 DNAJB11 DNMT1 DNMT3A DNMT3B DOCK4 DOK3 DPY19L3 DPY30 DPYD DSCC1 DSE DUS1L DUSP7 DZIP1 E2F2 E2F3 E2F5 EBF1 EBF3 EEA1 EEIG1 EFNA5 EGFLAM EGR2 EHBP1 EHD3 EIF2S2 EIF4B EIF4E3 EIF4G3 ELAVL1 ELP2 EMP1 EN1 ENPP2 ENTR1 ENTREP3 EPAS1 EPB41L2 EPC1 EPHA2 ERAP1 ERG ERG28 ERGIC2 ETS1 ETV6 EXOSC1 EXTL3 EZH2 F11R F2R FABP5 FAF2 FAM111B FAM120A FAM135A FAM13B FAM174A FAM78A FAM89A FANCM FAT1 FBLN1 FBLN5 FBXL17 FBXL5 FCHO2 FCRLA FEM1B FERMT1 FERMT2 FGF1 FGF7 FGL2 FHIP2A FHL5 FIRRM FLI1 FLVCR1 FMNL2 FN1 FNDC4 FOXA1 FOXM1 FOXN2 FOXO1 FRY FRYL FSTL1 FUT4 FYN FZD4 GADD45B GALNT10 GALNT4 GAPDH GAS1 GBF1 GCC2 GDE1 GDI2 GGA1 GGH GIT2 GLE1 GLI2 GLRX2 GLRX3 GMDS GMIP GNAI1 GNB1 GNPNAT1 GNPTG GOLM1 GOLPH3L GOLT1B GPN1 GPRASP1 GPRIN1 GPSM2 GRAMD2B GRHL2 GSK3B GSN GSS GSTCD GTF2F1 GTF3C2 GTPBP3 GTPBP4 GTSE1 GXYLT2 H2AJ H2AX H2AZ1 HAUS8 HBP1 HCFC1 HCN3 HECTD1 HEG1 HERC3 HGF HIPK3 HIVEP2 HLA-E HMGB2 HMGN2 HMOX1 HNMT HNRNPA2B1 HNRNPL HOXA1 HPDL HS3ST3A1 HSBP1 HSPE1 HTATIP2 HUWE1 HYCC1 ID4 IDE IFRD1 IFRD2 IGF1 IGF2BP2 IKZF5 IL15RA IL17RA IL21R IL7 ILF2 ILF3 INCENP INO80 IPO7 IPO9 IQSEC2 IRAK1 IRF1 IRS1 ISM1 ITGA5 ITGB1 ITM2A ITPR1 JAK3 JAZF1 JCAD JMJD1C JMJD4 KANK2 KCNH1 KCNK5 KCTD12 KCTD13 KCTD3 KDM1B KDM2B KDM4B KHDC4 KIAA0040 KIAA0232 KIAA0319L KIF13A KIF17 KIF1B KIF20B KIF26B KIN KIRREL1 KIT KL KLF3 KLHDC2 KLHL29 KLHL6 KPNA2 KPNA4 KRT18 KRTCAP2 LAMP3 LAPTM4B LATS2 LCMT2 LCP1 LDHB LENG8 LEPROT LHFPL2 LHFPL6 LIMA1 LIN9 LMNB2 LMO2 LMX1B LNX2 LOXL1 LOXL2 LPIN1 LPP LPXN LRBA LRCH1 LRCH2 LRIG1 LRIG3 LRP1 LRPPRC LRRC15 LRRTM2 LRTOMT LSM3 LTB LTBP2 LUZP1 LY75 MACIR MAF MAGI3 MAML2 MAML3 MAPRE2 MAPT MARCHF1 MARF1 MARVELD2 MATN3 MBD3 MBD5 MBNL3 MCM5 MCTP2 MDH1 MDN1 ME2 MECOM MED1 MED27 MELK MEMO1 METAP1 MEX3A MFAP2 MFAP5 MICAL3 MLXIP MMP19 MOCS3 MOGS MORC2 MRAS MRFAP1L1 MRPL9 MS4A1 MSH2 MTA2 MTBP MTDH MTHFD1L MTMR1 MTMR10 MX2 MXD3 MXRA5 MYCBP MYCBP2 MYO19 MYO1F MYO9A MYO9B NAA15 NAV3 NBN NBR1 NCAPD2 NCAPD3 NCK1 NCOA7 NDN NDUFA2 NDUFB1 NDUFS4 NECAB3 NEDD4 NEK9 NFATC2 NFIB NHERF2 NHLRC3 NKAP NKIRAS2 NLN NME6 NMI NMT2 NOMO2 NOP2 NOP58 NPL NPLOC4 NPM3 NPNT NR2C2 NR2C2AP NRG1 NSUN2 NTN4 NUAK1 NUDCD1 NUDT3 NUDT5 NUF2 NUP155 NUP188 NUP205 OPTN ORAI3 OSTC OTUD7B P2RX4 PAFAH2 PALM2AKAP2 PALMD PAPLN PATL1 PATZ1 PCNA PCSK5 PCSK9 PDCD11 PDCD5 PDE1B PDE3B PDE7B PDGFD PDHB PDIA6 PDSS1 PELI1 PFDN6 PFKP PFN1 PGM1 PHLDA3 PHLDB1 PIAS1 PID1 PIF1 PIM1 PIN1 PJA2 PKD2 PKIB PLAGL1 PLAUR PLCG2 PLCL2 PLD1 PLEKHF2 PLEKHO1 PLS3 PLSCR4 PLXNC1 PMM2 PMP22 PNKP POGLUT2 POLI POLQ POLR2D POLR3E POP1 POU2F2 PPARG PPAT PPFIBP1 PPIC PPM1F PPP1R3E PPP2CA PPP4C PPP4R2 PPTC7 PRDM1 PRICKLE1 PRICKLE2 PRKCA PRKCB PRKG1 PRNP PRORP PROS1 PRPF3 PRPF31 PRR11 PRR15 PRRG1 PRRT3 PSEN1 PSMB2 PSPH PSRC1 PTBP1 PTCH1 PTCHD1 PTDSS1 PTGER4 PTK7 PTMA PTPRM PTTG1 PTX3 QKI QNG1 R3HDM1 RAB11A RAB23 RAB26 RAB27A RAB31 RAB3A RAB3GAP2 RAB5C RAB5IF RAB8B RAD21 RAD54L2 RAI2 RALGAPB RALGPS2 RALY RANBP10 RAP2B RAPGEF3 RASAL2 RASGRF2 RAVER1 RBM15 RBM17 RBM38 RBM47 RBM5 RBM6 RBMS1 RBMS3 RECK RELT REPS2 RETREG2 RETSAT RGL1 RGMA RGS2 RHOG RLF RNASE4 RNASEH1 RNF10 RNF103 RNF114 RNF123 RNF145 RNF150 RNF180 RNF24 RNF8 ROCK2 ROR1 RPS6KA2 RPS6KA3 RPUSD3 RRAGD RRAS2 RRM1 RRM2 RRP1B RSPO3 RTL8A RUFY2 RUMY2 RUNDC1 S100A8 S1PR1 S1PR2 SACS SAMD8 SAP130 SASS6 SCLT1 SCP2 SCPEP1 SCRIB SCYL2 SCYL3 SEC16A SEC23IP SEC24B SEC61A1 SEC61A2 SEH1L SEMA3C SEPTIN8 SERPINE1 SERPINH1 SFPQ SFT2D2 SGK1 SGTB SH2B3 SH2D2A SH3D19 SH3GL1 SHCBP1 SHPRH SHQ1 SIGMAR1 SIPA1L3 SIT1 SIVA1 SKA1 SKIL SKP2 SLAMF7 SLBP SLC16A10 SLC16A6 SLC18A2 SLC1A3 SLC22A5 SLC24A2 SLC25A33 SLC25A39 SLC26A11 SLC35A3 SLC35B1 SLC35B4 SLC37A4 SLC39A6 SLC43A3 SLC48A1 SLC7A2 SLC7A8 SLC9A6 SLMAP SMAD5 SMC1A SMC2 SMC6 SMG5 SMG7 SMPD3 SMURF2 SNRPA1 SNRPC SNRPF SNX9 SOS1 SOX11 SOX17 SP1 SPAST SPATS2L SPCS1 SPEN SPINDOC SPOCK1 SPOCK2 SPON2 SPOPL SPRY2 SRCIN1 SRRT ST6GAL2 ST6GALNAC6 ST8SIA4 STAC STAG2 STAU2 STK36 STK4 STMN1 STX6 SUV39H1 SUV39H2 SVEP1 SYDE1 SYNE1 SYNE2 SYNJ2BP SYT9 TAF11 TAF4B TAF5L TAL1 TALDO1 TAOK2 TAP2 TARBP2 TBC1D10C TBC1D2 TBC1D2B TBC1D7 TBC1D9 TBCB TBX15 TBX6 TCF4 TCF7 TCTN1 TDG TEDC2 TET2 TET3 TFCP2L1 TGFB1I1 TGFBI TGFBR2 THBS2 THSD7A TIGD2 TIMCC TIMM17B TIMM8A TIMP2 TIMP3 TIPRL TLE4 TLL1 TMBIM6 TMC5 TMCO1 TMED8 TMEFF1 TMEM127 TMEM130 TMEM141 TMEM183A TMEM25 TMEM45A TMEM87B TMEM9B TMSB10 TNFAIP8 TNFRSF1B TNFSF12 TNS1 TOM1L2 TOMM5 TOPBP1 TOR1AIP1 TP53BP2 TP53INP1 TPM2 TPM4 TPST1 TRABD TRAM1 TRAPPC1 TRDMT1 TRERF1 TRIM2 TRIM22 TRIM23 TRIM3 TRIM66 TRMT61A TRPM7 TSEN54 TSHZ2 TSHZ3 TSPAN13 TSPAN15 TSPAN33 TTC13 TTYH3 TUBA1B TUBB TUBB6 TXN TXNL1 UACA UBE2E2 UBE2E3 UBE2I UBE4B UBN1 UBR3 UBTF UCHL5 UCK2 UEVLD UGP2 UHRF1 ULK3 UNC5B UNG UPF3B USP30 USP37 USP53 VASH2 VCAN VEZT VGLL3 VIM VIPR1 VPS13A VPS13C VTA1 VWDE WARS1 WDR12 WDR91 WFS1 WTAP WWP1 WWTR1 XBP1 XPO1 XPOT XRCC5 XRN1 YARS1 YIPF4 YME1L1 YPEL4 YWHAH ZBED4 ZBTB20 ZBTB41 ZBTB42 ZBTB7A ZC3H12C ZC3H6 ZC4H2 ZCCHC14 ZCCHC24 ZCCHC4 ZDHHC17 ZEB1 ZEB2 ZFHX4 ZFP36 ZFPM2 ZFYVE21 ZMIZ2 ZMPSTE24 ZNF124 ZNF160 ZNF28 ZNF281 ZNF367 ZNF385A ZNF397 ZNF444 ZNF446 ZNF469 ZNF48 ZNF507 ZNF519 ZNF521 ZNF593 ZNF598 ZNF609 ZNF664 ZNF678 ZNF695 ZNF703 ZSWIM4

Column: pcbi.1006318.s001.xlsx-KIRC_ceRNA_interactions-ceRNA1
Genes (790): AAGAB ABCC5 ABCD3 ABHD10 ABI2 ABL2 ABRAXAS2 ACADM ACADSB ACBD5 ACLY ACO1 ACOX1 ACSL4 ACTG1 ACTMAP ACTN1 ACTR10 ACVR2A ADAM12 ADAM19 ADAM22 ADAM9 ADAMTS14 ADH5 ADNP2 ADSS2 AGL AKAP11 AKAP9 ALDH1L2 ALDH3A2 ALDH6A1 ALDH9A1 ANK3 ANKMY2 ANKRD17 ANKRD28 ANKRD40 ANO6 AP1G1 AP2A1 AP2B1 AP3B1 AP3M1 AP3S1 APAF1 APP APPL1 AQR ARFGEF2 ARHGAP1 ARHGAP12 ARHGAP24 ARHGAP5 ARHGEF12 ARHGEF2 ARID1B ARL4C ARL8B ARMC8 ARPP19 ASAH1 ASAP1 ASCC3 ATAD1 ATE1 ATP10D ATP11A ATP2C1 ATP5MC3 ATP5PB ATP6V0E1 ATP6V1A ATXN1 AUH AVEN AZIN1 BAG4 BAK1 BBX BCAT1 BCL2 BCL2L13 BDP1 BECN1 BMP2 BMP2K BNIP3L BRMS1L BTBD1 BTBD3 C5orf22 C6orf89 CAB39 CABLES2 CALU CAMSAP1 CAPZA1 CASP3 CBFB CBL CCDC25 CCDC47 CCDC88A CCNC CCNG1 CD164 CD2AP CD44 CD46 CD80 CDADC1 CDC50A CDH11 CDH2 CDK19 CDKN2AIP CDS1 CDYL CEP135 CEP170 CEP350 CEP97 CHCHD4 CHFR CHN1 CHST15 CHSY3 CHUK CILK1 CISD2 CKAP2L CLASP2 CLCN3 CLCN5 CLCN6 CLINT1 CLTC CMTM4 COG5 COL11A1 COL1A1 COL3A1 COL4A1 COL4A4 COL5A1 COMMD8 COTL1 COX10 CPA4 CPEB3 CPEB4 CPNE8 CPSF2 CRYBG3 CTCF CTR9 CUL3 CUL5 CYBRD1 CYLD CYP51A1 DAZAP2 DCAF12 DCAF7 DCBLD1 DCLRE1B DDAH1 DENND1B DENND4B DENND5B DHX36 DIP2B DIP2C DLD DLG1 DLGAP5 DNAJB9 DNAJC16 DNM1L DOCK1 DOCK4 DOT1L DPP8 DPY19L1 DSTYK DUSP7 DYNLL2 DYRK2 EDNRB EEIG1 EFHD2 EFNA3 EFNB2 EFTUD2 EGLN1 EIF4E ELK3 EMB ENPP4 ENPP5 EOMES EPAS1 EPB41L2 EPB41L4B EPB41L5 EPHA4 EPHB2 EPM2A EPS8 ERLIN2 ERMP1 ERP29 ETNK1 ETS1 EXOC4 EYA3 FAM20B FAM43A FAS FBXL3 FBXL5 FBXO21 FBXO45 FBXO8 FECH FER FERMT2 FEZ2 FGD6 FHIP1A FNBP1L FNDC3B FNIP1 FREM2 FRY FRYL FTO FUBP1 FYCO1 FYTTD1 G3BP1 G3BP2 GAB1 GABARAPL1 GABBR1 GALNT1 GALNT2 GAS1 GCC2 GDAP2 GDF11 GDI2 GMFB GNA12 GNA13 GNB4 GNG12 GNPNAT1 GNS GOLGA4 GOSR2 GOT2 GPAM GPD1L GPR137C GPR161 GRB10 GRK5 GSPT1 GSR GTF3C4 GXYLT1 HADHB HAT1 HCCS HEATR5A HECA HECTD1 HECW2 HERC3 HIC2 HIF1A HIP1 HIPK2 HMGCR HMGCS1 HMGXB4 HNRNPF HNRNPH2 HOMER1 HPS5 HROB HSD17B12 HSDL2 HSPA4 HSPA8 HYCC1 IDH3A IGF2BP3 IL21R ING3 INSIG1 IPMK IPO8 IRF2BP2 ISOC1 ITFG1 ITGA1 ITGA4 ITGA5 ITGA6 ITPR1 ITPRID2 JMY KALRN KAT2B KATNAL1 KBTBD4 KBTBD8 KCTD12 KCTD17 KCTD20 KDELR2 KDM6B KIAA0232 KIF16B KIF3B KIFC2 KLF3 KLHL15 KLHL20 KLHL8 KPNA6 KRR1 LAMC1 LCOR LDLR LGR4 LHFPL6 LIMA1 LIMD2 LMNB1 LNPEP LONP2 LPGAT1 LRP6 LRPPRC LRRC57 LRRC59 LTBP1 LZIC MAN1A2 MAN1C1 MAP1B MAP3K1 MAP3K13 MAP4K3 MAP4K4 MAPK1IP1L MAPK4 MAPRE1 MARCHF1 MARCHF5 MARCKS MATCAP2 MBNL3 MBP MCPH1 MED21 MED28 MEGF9 METTL14 MEX3B MEX3D MFAP3L MFHAS1 MFN1 MFN2 MFSD6 MGAT2 MGAT4A MIB1 MICAL2 MICB MKLN1 MMUT MPDZ MPPED2 MPZL1 MRPL35 MRPS16 MRPS35 MSI2 MSN MTCH2 MTDH MTMR10 MTMR12 MTUS1 MXI1 MYLIP MYO10 MYO1D MYO6 MYORG NAA15 NAA30 NAA50 NAPEPLD NARS1 NAV1 NAV3 NBEAL1 NBR1 NCKAP1 NCOA2 NCOA4 NCOR1 NEDD4 NEDD4L NEK1 NEURL1B NHLRC2 NID1 NID2 NLN NNT NOVA2 NPNT NR3C2 NRBP1 NRP1 NTN4 NUCKS1 NUDT12 NUDT19 NUDT21 NUMBL OAS2 OAZ2 OCIAD1 OCRL OLFML2B OPA1 ORMDL3 OSBP OSMR OXCT1 P2RY1 PAFAH1B1 PAFAH1B2 PAFAH2 PALS1 PANK1 PANK3 PAPSS2 PAQR3 PARP4 PCCA PCGF5 PCGF6 PCMT1 PCYOX1 PDE12 PDE7B PDGFRB PDIK1L PDP1 PDP2 PDPK1 PEDS1 PFKM PGM2L1 PGM3 PHACTR2 PHF19 PHF23 PHF6 PHLPP1 PHTF2 PIGH PIK3C2A PIK3R4 PIP4K2A PIP4K2C PIP4P2 PKD2 PLAG1 PLCL2 PLEKHA1 PLEKHA7 PLEKHO1 PLOD2 PLRG1 PLS1 PLXNA1 PLXNA2 PLXNC1 PMM2 PNKD PNPLA8 POFUT3 POFUT4 POGZ PPARGC1A PPIF PPIL1 PPM1A PPP2CB PPP2R1B PPP2R5C PPP3CA PPP3R1 PRDX3 PREPL PRKAB1 PRKAB2 PRKAR1A PRKAR2A PRKCE PRRG1 PSEN1 PTCH1 PTGR3 PTPN12 PTPN3 PTPN4 PTPRK PURB PXK PXMP4 PYGO1 QDPR QKI RAB11FIP2 RAB15 RAB2A RAB30 RAB31 RAB5B RAB5C RABEP1 RABL3 RAD21 RAI14 RALA RALB RALGAPA2 RALGPS1 RANBP2 RAPGEF2 RARB RASA3 RASSF3 RASSF8 RBBP5 RBL2 RBM47 RCN1 RCN2 RDH11 REEP3 REEP4 RELT REST RFFL RGL1 RHOA RHOB RIGI RIN2 RIT1 RLIM RNF11 RNF24 RNF38 RNFT1 RORA RP2 RPAP3 RPP14 RPS6KA4 RPS6KA5 RRM2B RTKN2 RUNX1 S1PR1 SACM1L SACS SAMD8 SASH1 SAV1 SCP2 SCYL2 SDAD1 SEC23A SEC23IP SEC24A SEC24D SEC31B SECISBP2L SEMA3A SEMA4C SEPTIN11 SEPTIN9 SERPINE1 SERTAD2 SESN3 SETD2 SFXN2 SGPP1 SH3BGRL2 SH3RF1 SHISA5 SIK1 SIK3 SIN3B SIX4 SKP1 SLC25A30 SLC25A4 SLC2A3 SLC30A1 SLC30A7 SLC30A9 SLC31A1 SLC35C1 SLC35F5 SLC39A9 SLC67A2 SLC6A1 SLMAP SMAD4 SMARCA1 SMARCA2 SMARCC1 SNAI1 SNX4 SNX5 SORD SORL1 SOS1 SOS2 SP4 SPATA6 SPIN1 SPRED2 SPTLC2 SPTY2D1 SRPK1 STAM2 STARD3NL STARD7 STK17B STK3 STRADA STRBP STRN STX12 STX1A STX6 STYX SUCLA2 SUSD1 SUZ12 SYDE2 SYNJ2BP SYPL1 TACC1 TAGLN2 TANC1 TAPT1 TAX1BP1 TBC1D14 TBC1D19 TBC1D4 TBC1D9 TCF4 TFAM TFCP2L1 TGFA TGFBI TGFBR3 TGOLN2 THSD7A THUMPD3 TIMP3 TLE4 TM9SF3 TMBIM6 TMCC3 TMED5 TMEM121B TMEM127 TMEM135 TMEM184C TMEM185B TMEM192 TMEM201 TMEM33 TMEM38B TMEM9B TMTC2 TMTC3 TNIK TOB2 TOP2B TOPORS TOR1AIP2 TPM4 TRAK2 TRIM14 TRIM2 TRIM37 TRUB1 TSNAX TSPAN5 TSPYL1 TTC14 TTC33 TTL TTLL5 UBE2A UBE2E1 UBE2G1 UBE2H UBE2W UBL3 UBP1 UBQLN1 UBR1 UBR3 UGT8 UHMK1 UHRF1 ULK1 UNC119 UNG UQCRFS1 USP14 USP24 USP46 USP53 USP8 UST VAPA VAPB VCF1 VCL VEZF1 VGLL3 VIM VPS13C VPS13D VTA1 VTI1A WASL WDFY1 WDR1 WDR20 WDR47 WNK1 WWC2 WWP1 XIAP XPO4 YLPM1 YWHAB YWHAG ZBTB44 ZC3H14 ZDHHC23 ZEB2 ZFYVE9 ZMYND11 ZNF264 ZNF462 ZNF468 ZNF507 ZNF532 ZNF627 ZNF664 ZNF697 ZNF770 ZNF827 ZNF91 ZNRF3 ZZZ3
